Paper: PMC12645439
Gene lists read by software from the paper's tables and supplementary files (Rummagene). Names were converted to human gene symbols, whatever the organism studied; row order is not kept.

Column: 1414-431X-bjmbr-58-e14960.nxml-Table_1-Target
Genes (5): B3GAT1, CCR7, CD38, CD4, CD8A
